Paper: PMC12066697
Gene lists read by software from the paper's tables and supplementary files (Rummagene). Names were converted to human gene symbols, whatever the organism studied; row order is not kept.

Column: fphar-16-1530056.nxml-TABLE_1-Core_targets
Genes (9): AKT1, EGFR, ESR1, GSK3B, JAK2, MMP9, PPARG, SRC, TNF

Column: fphar-16-1530056.nxml-TABLE_2-Protein
Genes (8): AKT1, EGFR, ESR1, GSK3B, JAK2, MMP9, PPARG, SRC
